Paper: PMC11871282 (part 6 of 14)
Source: Rummagene, which extracts columns of genes from supplementary tables. Genes are given as human symbols even where the study used another organism, and not in the table's order.

Column: 12672_2025_1989_MOESM2_ESM.xlsx-Upregulated_Microaaray-GSE15960
Genes (1435): SMARCAL1, LURAP1L, CYTH2, TESC, DUSP14, NAP1L1, UNC93B1, LRRC37A2, PRUNE1, ADAP2, IKBKB, USP54, KCTD13, RHOU, KCNAB2, JMY, RHOB, ZBP1, TPM4, VEGFA, AMZ2, KLF15, KLF12, FXYD5, RTEL1, IFITM1, NUP153, SOX6, ISLR, SPATA46, JUN, EPB41L2, RALGAPB, IQCN, HBP1, CFB, PGK1, PFN4, PLIN2, ITCH, MRPS26, CST4, ABCG1, NUDT4B, RPP40, AKNAD1, PRUNE2, GPR180, ATN1, TLR4, ICOSLG, AGTPBP1, TIGD7, WTAP, LBP, CLSPN, PLD6, NETO1, MEX3D, IFI44L, PDE8A, BGN, DSE, UBD, CKAP5, IFI44, SOX3, UBR2, CGREF1, ZNF253, KRTAP4-1, ALDH3B1, USP42, IQCE, HOMER3, MMP7, SMURF1, RILPL1, CLN6, RAB30, CCDC3, CDH3, NUDT11, RPLP1, FSTL4, SFXN3, PHF1, TMEM132A, DCTN4, CEP68, ZNF441, SLC35D3, ST6GAL1, FREM1, MACC1, EML1, TPGS2, RRAGB, SIRT5, CCSER2, CEP19, LAMA4, PALD1, OCA2, GDPD1, TGFBRAP1, GLRA2, E2F5, VMA21, CUL4B, REG1A, ATP11A, MYRIP, CEP112, DEPP1, IL1RN, ADGRD1, HSF1, SUSD3, SKIL, CLHC1, NR2F1, NEU1, BAP1, TRIM43B, FBXO45, NTPCR, VPS37D, PKLR, ANKAR, RBPMS, SIM2, PACS1, RSF1, FGFR2, AQP2, CYP1B1, NR1D1, DNASE1, LY6G6F, ODAM, BMAL2, CMTM3, TNNC2, KLK10, LYRM4, COL25A1, NPSA, NEK10, PAX3, SPNS3, RIPOR3, ADA, PRSS23, PHC1, FAM53A, PERP, PRKCB, ST3GAL3, DNASE2B, RNF43, OSBPL8, ATP6V1E2, ZNF333, TFAP2A, ATF3, ZNF426, NKAIN2, PTP4A3, ADAM7, CYP2B6, SHH, RAB11FIP2, PARPBP, ZNF503, CCDC106, BACH1, BCAP29, TTLL1, FOLR1, LCA5, ID4, PATL1, CD3E, PLPBP, WDR19, FHOD3, KAZN, EPDR1, COPS9, ADAM12, DUSP4, PTPRC, GPATCH2L, ZNF148, TGFBR3, HELZ, SH3BP5, RNF150, FZD2, PITX1, TNFAIP3, PRELP, PANX1, CASTOR1, SPAG17, CBY3, ZNF641, FOXQ1, RLIG1, TACC1, LZTS3, XRN2, INPP5D, VANGL1, TSPAN5, PLAUR, CORO7, C2CD4A, SSX4B, NRIP3, MFAP5, SLC9A9, PARP4, ZNF484, ETV7, TRMT44, SNRPE, BTBD2, ZNF552, ARL4C, ZNF853, MSI2, DSCC1, ZMAT1, PARVB, OVGP1, MEGF6, ECM1, NFYA, MET, HLA-DOA, UCKL1, GIT2, CAMK2A, MFAP2, ORM2, CREBRF, GPR137B, IMMP2L, STC2, RTL9, DLGAP4, ABAT, FCRLB, SLC39A6, POLR1D, BTF3L4, IL18BP, PRKCE, ZNF337, SIGLEC7, RAB11FIP3, ZNF532, SHISA3, ALDOB, SPIRE1, GDF15, CFAP69, KRT27, ZNF277, RASA3, TFAP2C, NR6A1, CARD6, AKAP12, NXPE3, P4HA2, HSPB3, PLEKHO2, ETS2, VPS33A, UNC119, IL15, C3, KPNA5, C5orf46, CLIC4, GYPA, LMBR1, ZFP36L1, SLC12A4, DIS3, HOOK3, CCNI, CIB2, MBD3L1, AREG, CADPS, RNF32, ADGRE2, RREB1, BBS9, KLHL29, CYP39A1, SHISA9, FBXL2, GARIN3, PACC1, CTHRC1, CASP8, ZNF568, NQO1, DACH1, IFFO2, CRIPTO3, SPATA31F3, ST3GAL1, IFNAR2, ANXA6, TECRL, ANXA9, MAK16, LYZ, PTPRS, DZIP3, C2, GID4, APOBEC3G, GPCPD1, SRGAP2C, LRRN1, WDR35, AUNIP, ARPC5, DLX1, ARMC2, ZKSCAN8, LPL, CCNA1, UBE2H, BAMBI, STC1, RIDA, KRTAP5-9, COPG2, SETDB2, FZD6, CEP250, MYH13, REG3A, TG, PXDC1, WASHC4, DENND1C, PADI4, FTCDNL1, ZNF236, TBL2, PARP10, ZNF470, ZNF496, SOX4, MTRF1, G6PC1, MAEL, SIM1, S100A2, REPS2, TRIO, GNB1L, TOMM20, SLC6A2, NEU3, ARNT, FCRL2, ZNF674, DNAAF11, CLDN1, SMUG1, MRPL47, MMP10, ONECUT2, SLC2A12, F10, SHFL, IYD, MKRN2, LARGE2, GOLIM4, FCRL3, AZGP1, FABP6, MIMS2, RASSF10, PRRX1, DENND5A, LEF1, BAIAP2, BMP4, CPN1, NOBOX, FUT1, NCS1, N4BP2L1, DDX60, KMT2D, TLCD5, MYCN, C17orf67, ZNF382, SPTBN1, RPS6KL1, PLAC1, ARIH1, DCLRE1A, CDKN2D, DHRSX, MAP3K1, SLC3A1, PALMD, CST7, IRX3, TMEM185B, KLHL22, TTYH1, PLA2G7, KSR1, CHML, HILPDA, FIBIN, GZMK, OR7A5, SNX1, BLZF1, AR, WWC2, LRRC18, PHOSPHO2-KLHL23, BICD2, MIB2, SLC8A1, CRHR1, BAG2, ICAM2, FGF18, LARP6, TSPAN18, C7orf25, RPTOR, TGFBI, TNFAIP1, INHBA, ERLIN2, ERRFI1, OSTM1, HES7, SLCO1B3, MRPL50, HBA2, TACSTD2, ARHGEF38, SMTN, TTBK2, RAD50, DOCK2, DUOX2, PLEKHS1, CAMSAP1, SESTD1, SEMA6C, TRIM29, ERC1, ZNF74, DDIT4, AJUBA, SOCS1, SFRP4, CCDC170, KIF21B, DCLK1, ERICH6, RESF1, TMEM144, DIMT1, PRXL2C, TCP11L2, RNF24, PCDHB14, VAT1, VSX1, SCRG1, CLDN6, CBR3, CD55, FAM110D, KRT75, SMG8, IGF1R, EMILIN1, OR8B8, KDM5B, NETO2, PLA2G4B, UPF3A, PTPRR, RCAN1, PDC, NR1I2, MYCL, SUPT3H, APOA5, RFX5, SPTAN1, EGFL6, ANKRD26, GLIPR1, CLTCL1, ZFTRAF1, KIAA1549, CYP4V2, GALNT6, HEBP1, FHL3, TMEM161A, PABIR3, ZYX, AKAP14, PCP4L1, PTPN14, BMP1, PPP1R13L, VDAC1, IFIT3, CXCL14, CASP10, LTBP4, IFI6, AHI1, CDC42EP3, AXIN2, FJX1, SDK2, THADA, USPL1, CBL, PMEPA1, DPYSL2, HOMER2, PDE6D, PLEKHB1, IGFN1, SIPA1, STON2, EZH1, RHOQ, CDH6, ADGRB1, NAMPT, CIBAR1, LHFPL3, TEX55, FPGT-TNNI3K, ARRB2, SLC6A4, GRAP, TRAF3IP3, TNS4, KRT6C, TFDP2, NUFIP1, SLC40A1, ATXN1, JADE3, PCMTD2, TIMP2, HPR, KCTD5, RAB22A, PMAIP1, FRRS1, NT5DC4, PPHLN1, MAFK, ZNF391, ANP32A, SLC1A7, AIDA, KCNJ3, APBA3, ILDR2, PCDHB16, NKD1, PFDN4, ZFPM1, SEMA7A, SH3RF3, PHLDB2, KIAA1586, CXADR, PSPC1, GNG4, DHX40, ART4, PLAGL2, LRP3, TATDN1, DST, TNFRSF12A, LDLRAD3, F7, TASOR, SRCIN1, SLC22A3, FABP3, GTF2F2, DPT, PLA2G4C, FLT1, SLC32A1, FAM181A, RAI2, CD40, TIMP1, CCNO, PATZ1, S1PR2, EPHX4, ALG10, EMID1, BCR, ICAM1, KIAA1217, GABBR1, RAP2B, SYNJ2, TBC1D16, PLEKHG2, FKBP10, LDLRAD4, E2F6, SACK1H, MMP11, SLC7A5, ZNF79, CPD, PRAP1, NOS1, SP100, TCEAL1, GRM8, ETV4, HBEGF, RAPGEF4, XRCC4, CIZ1, TRAM1, AMOTL2, CRISPLD2, RBP4, EPB41L5, QPCT, ELMOD2, RSL24D1, PREX1, IRAK3, ALAS2, ARG1, CXCL8, PSG9, DCUN1D5, IZUMO4, HKDC1, CARD14, MBNL2, PLEKHA2, NOB1, IER5L, GTF2IRD1, LAMC1, ELF5, GGH, SPRYD7, RHOD, ZFP64, ZFP69B, NFE2L3, ALDH1L2, HNF4A, MAD2L2, DGAT2, FCN1, ALDH1B1, NACA2, ZNF597, FGD6, ZNF704, HNMT, POLG2, QTGAL, OR5J2, S100A8, SDS, ASIC1, XPO5, ERP27, OSBP2, FBLN7, SLC35E4, TP53, LGR5, FGFRL1, SCD, SIPA1L3, TSLIG2, FCRL4, CCDC40, ZNF688, IFI27, BAG4, SPRING1, SLC4A7, MYC, SCN2B, RASGEF1A, CFAP298, TREM1, SMOX, WIF1, MISFA, NEK5, ANKRD23, UBE2L6, COL4A1, TRIM63, RSL1D1, PHKA1, TPD52L1, ATP9A, TPM1, BAZ1B, SLC6A6, P2RX5, COL9A3, SLC52A1, TBX3, FADS3, NR2C2, KRT80, LOC400499, TMEM150C, NEBL, SIGLEC9, HNRNPLL, CXCL1, GPR143, SESN3, SLC12A2, GPC4, MROH1, CEACAM5, C11orf87, GPR160, HTRA4, SYT7, ZNF442, TMEM86A, SQLE, FOXO3, MAP3K13, LOC100996696, DPY19L1, TP53TG3B, WWOX, ANKH, MID2, BHLHE40, PLCB1, TNFRSF10B, OAS3, MARK1, THNSL1, HERC5, RNF182, ATP6V1C1, COL11A2, CPOX, EPOP, PPIE, ABHD11, CCNG2, PROX1, FNTA, LYL1, PHLDA1, FGGY, PDE1A, SYNGR4, MXRA7, GNAI2, CLPS, FSD1L, INHBB, ANO1, LY6E, GPR39, OLFML2B, MTAP, STX2, MEOX1, SEMA4F, ACKR3, TMEM71, KDM3A, TTC16, MYO15B, MAG, SLC7A7, DARS1, ERI3, ORAI2, ZNF419, OTUD5, ZFHX4, PCNX2, VCPIP1, SPAG9, CCDC88B, STAC2, MOXD1, CYP2A6, RGS12, RBM43, ZDHHC24, PDP1, BLACAT1, EIF2AK2, ITGA11, PON1, RAB6B, CKMT2, SMARCB1, POU3F1, FOXRED2, LAMP2, FZD9, CD276, C21orf91, TM4SF1, ATRNL1, CTXN3, FXYD1, REEP1, STOX1, OVOL1, CYP2S1, IFT56, EPHA3, DOCK11, HSPA4, C19orf12, CXCL2, STARD3, COMMD9, ART3, C10orf95, RIPK4, TMPRSS3, ZNF17, ZNF84, PAK1, SWAP70, MYL11, ZNF100, GRIN1, P2RY8, RAB3IP, TXNRD3, ZNRF3, SNAI1, KLHL27, GBGT1, DHDH, RILPL2, GATA2, LRRC2, FOXO3B, ZNF280B, IFITM2, DBNDD1, LRRC71, HENMT1, MED12, PEA15, BST2, KIF7, EPHB1, HS2ST1, GPSM2, XAF1, KIZ, RIGI, KRT23, SP5, KMO, PPM1H, SLC29A3, UTP4, MSX1, NKD2, PRKCSH, GRIN2D, AP1S2, ZDHHC1, NAP1L4, CFAP45, TDRD6, ZMYND8, NUTM2B, MGAT5, PTPN1, PLAAT1, LRP8, FRS3, BSND, CLIP1, UTRN, SH3TC2, KCNA1, DNAJC15, PCDHA10, SPATA17, SCEL, MYO7A, SYN1, SERPINF2, TMEM154, GDPD5, CEACAM6, ZMAT5, TGDS, RALGDS, SSX7, IDE, PROM1, EPSTI1, SPANXA2, FAM120A, MAP1LC3B, ST3GAL2, EFR3A, SINHCAF, RIPK2, MX2, NTRK2, CRIPT, CNPY4, ASAP1, OR3A3, EXOSC6, PPP1R3D, EXOC6B, WT1, TMEM234, NT5DC2, CD44, PPDPF, KLF7, BRSK2, GLDC, COL4A3, CTNNA1, NFIA, NFATC1, PTPN12, LAMC2, PTK7, ZSCAN20, TSC22D2, EGR3, CA5A, ADRA2C, HSPA12A, ADGRL4, POU5F1B, ERGIC2, GK, MYOM3, HEXIM2, STXBP4, SOBP, CDKN1C, DRD2, CALCRL, RCL1, NR0B2, FXR2, ZXDB, SHLD1, SAMD15, PSMG1, STK17B, FAM220A, RSPH9, ZBTB47, GIMAP2, ORMDL1, NONO, ASCL2, TNFRSF11B, QRICH2, KLHDC10, FRY, FOXC2, CTTNBP2, TNP1, CSGALNACT2, TMEM116, IFITM3, ENTPD1, APBB2, PAX1, GRM1, EEF1AKMT1, CHD6, TGFBR2, MRPS31, TRIB3, GSPT2, CLDN2, PML, PARD6B, APOLD1, TEK, FAM149B1, PRSS33, SH2D2A, RHOBTB2, NOS3, ANKRD29, PLEKHG4, RGCC, RHOBTB1, LRP4, POLDIP3, ZNF703, PSG11, GTPBP2, PLAU, ZNF346, SEMA4C, ZNF581, ACVR1B, GPR157, ZNF630, LRRC7, UMODL1, ATP2B4, SAMSN1, C4B_2, RANGAP1, BICD1, SPIN3, PDLIM7, VSNL1, WEE1, GRB10, PUS10, RTF2, BLVRA, GAMT, DPEP1, GBP2, LYLDT1, ADAMTS2, ASCC1, PTPN13, NDUFB7, CSN1S1, EVPL, HERC6, AGBL5, APOBEC1, MTCL1, TRRAP, CSNK2A2, SSX1, FREM2, DRAM1, COL12A1, THAP3, WWTR1, NUDT22, SLC2A4RG, CDK8, MRPL38, ITGB8, RAB8B, TTLL9, RBCK1, ARHGAP29, DMAC2L, TEX9, SEC61A2, C2orf81, ARHGAP23, SLFN5, CEL, ITGA9, FSTL3, SMPX, MYT1, AVL9, DNAH5, TNFSF15, KCNMB4, SALL4, PPARD, GPRC5B, MESP1, MRTFB, ARPC4-TTLL3, NFAT5, TMEM229B, YAF2, CEMIP, ZNF571, ANXA3, SEMA4D, GBP6, PXK, CHURC1-FNTB, BMP8B, CSRNP2, RGS16, SLC7A9, PPM1L, SVEP1, MSX2, CARHSP1, ENO2, ADRB2, ACSL6, POFUT1, SEC16B, PSEN1, LRFN2, SLC5A9, GADD45B, LRRC20, CTSH, GRAMD1A, URI1, NIPSNAP3B, CHERP, VCPKMT, BCL2L13, ARG2, PLEKHM1, TCTN1, ATP6V0A4, ST8SIA4, PIWIL2, BACE2, CRLS1, SNN, MACF1, AZIN1, PITX2, NSD2, HDAC5, KIAA2012, DGKZ, PODXL, CHI3L1, SLC13A3, KCNH8, CFAP251, PLXNB3, RPS6KA6, RANBP9, GGA3, ZNF792, EN1, NOTUM, SSUH2, CXCL10, TBC1D2B, EPC1, ZSCAN12, NME7, SLC1A2, CYP2A13, NOD2, NUS1, LRCH3, MEX3A, LMF1, NME9, FLNA, ZSWIM3, ADISSP, ERBB4, APC2, RIPOR1, SNTB2, ZNF653, LYPD6, PLAAT3, HECW2, ZRANB1, ZNF804A, CYP4B1, FAM3B, IFT52, RASGRF1, DDN, PCDHGA11, RIF1, ZNF182, SIK3, OR2L2, PCDHB4, UBE2D1, EVA1A, TSSK2, CDON, BANF2, UBE2U, CBLN3, TNNT3, PPP1R16B, UTF1, TRADD, MILR1, NABP1, MOCS1, CABYR, SUSD4, ABCB1, SESN1, DTWD1, SEMA3A, HEY2, SLC9B2, IL17RD, GLS2, TAF1A, FBXO9, USP44, TPGS1, METTL22, MERTK, CRYBG2, GHRL, LEPROT, TBXAS1, GRK3, DNMT3L, FOXK2, TOR1AIP2, CYP4X1, PHLDA2, PLG, ESF1, TLN1, SYNGR3, MAGEA8, MTG2, SLC7A1, ZNF227, MAP4K4, FBXO2, CDC25C, RBMS1, AIF1, OAS1, FEZF2, RUBCNL, SRPX2, SHC4, WWC3, ZNF284, TPCN2, C1orf116, BLOC1S3, NOTCH1, PROSER1, IKZF4, DCAKD, SBSPON, TIMP3, ABCC1, ZFTA, MX1, FAM131A, MMP12, WNT7B, RBM45, RNF213, CXCL11, MAD2L1, ZFAND5, SPART, FOXD3, OGA, LSM8, SEC14L2, ARID3A, GMPR, KIR3DL2, CCDC116, PPBP, SYT11, ATOH8, ABCB4, MAPK14, FNIP1, ZNF280A, TMLHE, NES, TGM2, CFAP68, IRS2, EDDM3A, ZSCAN26, ZNF146, ZMYND11, EIF5A2, GJD2, CAPNS2, KATNAL1, GRM2, SFTPC, CAB39L, ZNF215, LAMP3, CSE1L, RMP64, PRKAB1, CCN4, BCAS4, MRE11, LCOR, RPL36A-HNRNPH2, GANC, C2CD4B, TPTE, PLCB4, TCN1, ENPP5, STAMBPL1, CTNNA3, SBF1, CDH9, CD46, OSER1, RNF144B, DOK1, WFS1, HOMER1, CDH11, FLOT1, MAP3K20, ADGRG5, PREPL, SLCO1A2, SPAG4, RBBP9, ACE2, SERPINE2, PIK3CA, CACNG4, NXF3, PRAF2, KLHDC4, NR4A3, CYP26A1, CDKL5, TET1, FILIP1L, KLF13, IL32, GP5, NEK3, FSCN1, ANAPC10, IFIT1, TP53BP1, SNX25, TTN, ISL2, ALPG, DPP7, ZNF567, GABBR2, KMT5C, SLC47A1, CELSR3, TBX10, NCKAP1, CDK13, CLCN4, CAMTA1, HABP4, GTF3C4, PCGF1, TMEM150A, NR2F2, GUCY1A1, ZFY, SUSD5, PTGES3L, TGIF2, CA14, CCR1, DEAF1, FBXO22, IVNS1ABP, CELF3, GATM, CAMK1, PHTF2, CHORDC1, CALML4, SHC3, KLHL5, KIF6, C12orf75, CALCOCO1, TMEM158, IRAK2, PARP14, PCMTD1, DYNC2LI1

Column: 12672_2025_1989_MOESM2_ESM.xlsx-Upregulated_Microaaray-GSE23878
Genes (622): MELTF, SULF1, LIMK1, B3GALT6, SOX4, PPM1H, EDNRA, TOMM34, HKDC1, DIAPH3, CARD14, CBX5, BLACAT1, AGRN, SLC6A20, RNF182, SBSPON, ADGRG1, NPM1, CXCL11, BICD1, HMGB3, CAD, FIGNL1, SFTA2, IRX2, GPT2, GOLT1A, CBX3, SNTB1, KIAA1549, C2CD4A, CD44, PTRH1, MMP12, NKD1, DLX6, HELLS, COL8A1, EXO1, FEN1, KCNN4, GMPS, CIBAR1, FARP1, WDR5, GTF2IRD1, BMP4, PSPH, ATP11A, GINS1, IGF2BP3, MEX3A, CACNA1D, CYP2S1, SPP1, SLC35E4, TYRO3, PCSK9, PARVB, GAL, KLK10, AURKB, HMGA1, MKI67, SHISA2, NUF2, CPLX1, RAB15, CMTM8, CKAP2, CCDC85B, UBE2S, RPGRIP1L, APELA, ARID3A, NME1, KIF26B, RRM2, AZGP1, TKT, STC2, DBNDD1, LCN2, MELK, RRP9, TGFBI, SMKR1, VARS1, SLCO1B3, GRHL1, SLC29A1, CELSR3, ADAMTS12, TACSTD2, TEAD4, F12, IPO4, CDH3, RAD54B, MZT1, MCM2, NOP2, PROX1, RPL7, KIF4A, UBE2C, DHX37, NEIL3, SCGB1D2, NPHP1, GRINA, SHMT2, TBC1D16, MMP3, GPR83, E2F7, ZNF385C, LRRC8E, IBSP, CBX2, WDR77, ZMYND19, PA2G4, PTP4A3, DACH1, IL13RA2, C5orf34, GGCT, NT5DC2, DGKZ, PLEKHG4, IL11, PTTG1, JADE3, MCM10, BUB1B, TIMP1, CADPS, ZDHHC9, NELFCD, CYP39A1, FOXQ1, KIF2C, TMEM63A, ORC6, BGN, HDGF, CTPS1, MRTO4, UBALD1, PDPN, SYT7, IRAK1, DNMT3B, FAP, PACC1, OSBPL3, CD47, CEMIP, SLC35D3, ITGB5, NKD2, FOXM1, CDCA5, NFAT5, SHH, HJURP, MYEOV, SFRP4, SLC38A5, ARMC10, HS6ST2, MAP7D2, EVA1A, MMP13, FASN, IFT56, MRPL4, CMSS1, ZNF593, STC1, AURKA, TRIB3, IL1RN, FABP6, SLC35F6, UNC5CL, MTBP, RRS1, THY1, DUSP14, S100A11, TIMELESS, SERPINH1, EREG, CYTH2, TTYH3, SKP2, CRIPTO3, CTSV, BRCA1, BUB1, CEP55, ARHGEF5, LY6E, NOX4, DDIAS, SLC7A11, TACC3, MET, FADS2, INHBA, ADAM12, EPHX4, RNF43, NUFIP1, PUS7, PHLDA2, SLC7A5, PLPP4, LZTS3, GDF11, SERPINB7, PLOD3, ADGRF4, SOX9, YTHDF1, SLC4A11, REG1A, MMP7, ENC1, BMAL2, BBLN, GTSE1, SACK1H, BRCA2, MRPS17, PITX1, CCNB1, RAE1, CARM1, DTYMK, EVPL, MSX2, TRIP13, GRIN2D, CTHRC1, SERPINB3, PRR7, NEK2, ESM1, PRC1, OBP2A, TNNT1, PUS1, PDRG1, DDX27, RPP40, ACSL6, KIF14, CCNF, RANBP1, AGT, LY6G6F, CDCA7, CST1, XPOT, ACTR3B, LAPTM4B, DUSP4, JAG2, MCM4, FKBP10, TOP2A, AXIN2, AP1S3, TXNRD3, HOXA11, SNX5, POP1, IER5L, ADRM1, CDT1, TGIF2, S100P, NICOL1, LRP11, NPRL3, IL1A, ASPHD1, GPR143, TNS4, CCN4, SULT1C2, UTP25, CCDC86, ZBBX, NLE1, SKA3, FAM53A, NEK5, CDK1, RASAL1, LPGAT1, NCAPG, ADAMTS2, STK31, ZNF703, ARHGEF19, PLAGL2, PEDS1-UBE2V1, SHCBP1, HCAR3, CST2, PPBP, GART, CLDN1, SAPCD2, STRIP2, SH3TC2, XPO5, BOD1L1, SPC25, TUBG1, GINS2, RFC3, ANGPT2, PAK6, DTL, RASSF10, MRGBP, TP53RK, CDCA3, FSCN1, COL27A1, RNASEH2A, UHRF1, TTK, SRM, DBF4B, KRT6B, CYP4X1, UTP14A, TRIM29, BORA, CKAP2L, ERO1A, CCNE1, AGO2, LMNB2, TRMT1, LPCAT1, WNT2, SLC2A1, SEZ6L2, NCLN, SLC22A3, TNFRSF12A, PHF19, OTUB2, UBD, UBE2T, SLC5A6, TMEM158, TCN1, CENPW, APLN, TTI1, WDR72, ANXA9, SPC24, UNC93A, KIF21B, ECT2, SRPX2, THEM6, CKMT2, ZNF503, FOXP4, DNAH14, IMPDH1, PYCR3, MATN3, COL11A1, SP5, TMEM97, CDCA4, SCD, CXCL8, FANCI, NMU, ZNF114, S100A8, PVR, NTMT1, CXCL6, CXCL1, MMP14, CXCL2, GRM8, SIX4, DCAF13, REEP6, BYSL, DUOXA2, CXCL3, CDC45, HSPD1, RTKN, SLC52A2, PAFAH1B3, INHBB, BACE2, PARPBP, LEF1, MACC1, SPINDOC, SORD, CENPN, BIRC5, SHROOM4, HOXB8, POLD2, SIGMAR1, KRT80, TPX2, WDR4, EFNA3, CCNO, HSPH1, SYNE4, CCDC150, TCF3, SLC39A10, DCUN1D5, PABPC1L, DSCC1, CXXC5, ITGBL1, ORM2, SIM2, COL1A1, HILPDA, SLC7A1, SLC19A1, BAMBI, BMP7, CEL, RUMY1, GALNT6, LIG1, CPNE1, PLAU, TCFL5, CDC20, SMARCA4, CDC6, SERPINB5, TOP1MT, NDE1, TBC1D24, WNT5A, CDC25A, TNFSF15, GTF3A, KAT2A, CLDN2, ALDH3B2, CCN6, COL1A2, ALDH4A1, SGO2, PLEKHS1, SLC17A9, NFE2L3, TBL3, THBS2, IFFO2, ASF1B, SQLE, PLXNA1, IL1RAP, PML, TMPRSS3, CENPI, SLCO4A1, S100A2, SRD5A1, CLEC5A, KIF20A, CGREF1, PRRC2C, ASPM, PRR11, CENPF, CHI3L1, COL12A1, CXCL5, LAGE3, MAD2L1, NANP, PPAN-P2RY11, DIO2, NOTCH3, CDK4, DHCR7, SAA2, RNFT2, POLR1G, CDCA8, FIRRM, GAD1, PSRC1, EPHB4, DGAT2, PGF, MMP10, MSLN, AUNIP, MTFR2, PPP1R14B, FERMT1, ATAD3B, CKS2, ATAD2, DSC3, CSE1L, IL24, ATAD3A, ASCL2, SLC25A15, PSAT1, PMEPA1, MATR3, ZNF7, PFDN4, KIF18B, KLF16, ULBP2, DCDC2, FMNL2, WDR12, ETV4, DDX11, COL9A3, ASXL1, HM13, ZNF74, FXYD5, IQGAP3, MYBL2, POLR1B, NUDCD1, CORIN, EIF3B, CFAP263, TOMM40, WNT11, CDK6, MATCAP2, SF3A2, KRT23, ANXA3, GDPD5, MMP1, ECE2, ZNF346, GDF15, AHCY, FLVCR1, SP6, IL17A, NEBL, LRP8, SPATA33, MSX1, PDCD2L, FANCD2, PHLDA1, G6PD, MCM7, ANLN, SULT2B1, CDC25C, LOXL2, MAP3K20, TESC, ZIC2, GRAMD1A, GLS2, NCAPH, ADISSP, E2F1, SAC3D1, RANGAP1, DPEP1, PYCR1, NQO1, COL10A1, KHK, LGR5, CDC25B, EGFL6, METTL26, ERCC6L, CBX4, AJUBA, ONECUT2, POLQ, MMP11, DSG3, CCND1, EXOSC4, SALL4, HOMER1, SLC6A6, POU5F1B, VSNL1, GAS2, CIP2A, PITX2

Column: 12672_2025_1989_MOESM2_ESM.xlsx-Upregulated_Microaaray-GSE25070
Genes (1219): DDIAS, TK1, GBP1, RBM28, ZNF703, SLC6A14, PSMC3IP, GOLGA8B, KRT23, IGFL2, NIP7, HEATR1, TSEN15, CDK4, U2SURP, NMRAL1, PAFAH1B3, ICOS, CORIN, CDCA4, KLK6, COMP, RBCK1, PLSCR3, LRRC20, NKD2, HSPA1B, WDR72, ARHGAP4, NUP62, COL10A1, WDR54, SLC5A6, DESI1, SMYD3, DUSP4, TMC6, ITPRIP, TRMT1, RRM2, C4BPB, ZNF593, UBTD1, ALDH3B2, CACYBP, FZD2, PATL1, CBX4, PI3, STX1A, SIM2, MMP11, TGFBI, GLA, RNF43, FXYD5, PAXIP1, LAMC2, ASNS, RNF213, PDRG1, DLGAP5, CPSF1, PNO1, NSDHL, PDCD2, MSMB, DDIT4, CDH3, ZNF280C, BIRC5, REEP6, LGR5, CCL3, TMPO, PCID2, TIMELESS, CD86, STXBP1, SAXO5, NOX4, TTLL4, KYAT1, CLBA1, DIDO1, CHTF18, LMNB2, RAI14, KYNU, FCGR1A, SNRPF, GDF15, LYN, MCM2, KHDC4, PPA1, ADGRG1, FZD3, MET, CCNF, SNX10, APOC1, ASCL2, WDR19, BMP4, CXCL6, HAUS7, CHAF1B, LEF1, PDCD2L, NEK2, PSAT1, CTHRC1, PUM3, INPP5D, PROSER1, SLC12A8, NFKBIE, CDK5RAP3, RAB11FIP3, WDR4, DNAJC10, PCSK1, GTPBP4, PLEKHB1, SBK1, CDC45, ST3GAL1, IRAK1, RPL29, NOLC1, CPAP, LRP11, DUOXA2, RNFT2, IARS1, COL4A1, COL8A1, PLOD3, IFT56, GDPD5, PHF19, KIF20B, DDX11, MAPKAP1, SULF1, CST1, KAT2A, EFCAB11, NCOA7, SLC39A10, IGFBP5, TICRR, MXRA5, TNK2, TGIF1, COL6A3, ZNF121, CD80, GRPEL2, RAB29, TSPAN5, MELK, CENPN, CSF2, F12, RNASEH2A, GALK2, EXOSC7, HELLS, REG1B, CDCA3, PRKDC, PPAT, HMMR, HES4, FASN, GRAP, KRT80, KIF23, PSMB7, RPN2, FJX1, FNBP4, RPLP0, RUMY4, CLDN18, LZTS1, CLCN7, NCAPG2, XKRX, RPL34, PGGHG, GPR68, CTSH, TFAP2A, KDM1A, OSM, NUSAP1, PLA1A, MYOM3, RPL13, PNPO, STAT2, OTUB2, AHCY, NAA20, HACD3, DACH1, C12orf76, ERO1A, RCOR2, CCN4, PSMB2, ODAM, CDK5, COL7A1, SLC6A6, IMMP2L, TTYH3, POLA2, POSTN, COL1A2, ENTR1, CKS2, HPN, PTCD1, WDR12, NCAPD3, FAP, OGFR, ACP1, ABI2, NUDT1, SLC2A3, RFC5, POLR1C, CCT7, PLS3, ASIC1, UTP6, CEBPB, ADGRF5, PCNA, UNC93A, WNT3, CBFB, TBC1D16, SPP1, DSG3, ISG15, CXCL10, NETO2, PUS7, IRS1, COL1A1, MCUB, OAS2, IFITM1, EPHX4, MANF, LEMD1, MCM6, ETV4, PRICKLE4, HS6ST2, TNFRSF12A, MYC, RUVBL1, CNN2, DNAJA1, PODXL, FGFRL1, FERMT1, MRPL17, STC1, CMSS1, DDX55, ADRM1, GPR84, NELFCD, LCN2, PTTG1, CDC25C, UPF3B, COL15A1, E2F5, LRATD2, COL5A2, GEMIN6, MNDA, HKDC1, KIFC1, STX2, COA1, PRRX1, NPM3, MTHFD2, COMMD5, PRPF4, RANGAP1, TM4SF1, CCDC138, TNFRSF4, CD55, AQP9, KPNA2, LMBR1, GRP, CLEC4A, ADCY3, SLC22A3, MFSD12, STX16, GTF2IRD1, DDX56, TAP1, BLM, PSMA1, CYSRT1, TMEM97, ADAMTS9, IL1B, THUMPD2, STMN1, APCDD1, MCM7, ZNF239, PARVB, PSRC1, SLC11A2, SLCO1B3, C4BPA, EMILIN2, EVA1A, RFWD3, JPH1, CENPA, ASPH, CLEC11A, NOS3, GPX1, GPATCH4, KIF15, UBE2I, ARHGEF10, SOX4, IGFBP3, NEBL, ITGB2, VEGFA, GPR180, PAICS, HELZ2, OSBPL3, CXCL16, CCDC167, CHCHD6, LUM, RTKN, LAGE3, TACC3, METTL13, HNMT, GTF2E2, HSPE1, CDK1, STAM, KIF11, COL16A1, TUBB, AXIN2, PLEK, PTP4A3, CCT3, HOXC6, PBK, MC1R, NAT10, TMEM158, RPS2, GZMH, BUB1, TAF4, CMTM8, EPSTI1, DHX37, HEYL, HSD3B7, CDKN3, HMGA1, UGGT2, CKLF, NAA16, MIF, UBD, COL27A1, IDO1, STIL, CHN1, EIF2S3, UBE2L6, XPO5, CFI, RCC2, CDK5RAP1, CARHSP1, SCD, CSE1L, FOXD1, CENPE, RP9, ANKRD16, ACSL4, ALOX5, MSH5, HES6, ANXA3, PCED1A, SMOX, KIF20A, ALPK2, NOP2, ILF2, CCL3L1, TUBB3, GPX8, S100A9, TGIF2, TIA1, GBP4, MSH6, SRM, TCN1, LY6G6D, MAD2L2, MCM4, MFAP2, PARP14, GPSM2, SMYD2, NUP62CL, ATAD2, TACSTD2, DKK4, ZDHHC9, MDK, PIERCE1, PBX4, HOPX, KIF18A, CCNB1IP1, NIFK, DNAAF11, VARS1, PMAIP1, CCL24, STAT1, ELOC, KLK10, CCNO, MTAP, IFI44, BRCA1, SGIP1, EXOSC8, RPL12, GPR137B, PPT1, CEMIP, RNASE2, SLC35D3, BACE2, CCL3L3, QSOX2, SLC4A11, CDR2, H2AC25, SH3BP4, EIF3B, GPCPD1, ANXA9, CEL, TRIP13, CDKN2A, TMEM216, UTP4, C8orf33, DDX39A, LOX, AEN, SNU13, TROAP, DCBLD1, CLDN2, NMU, TOP1MT, ACTR5, POGK, TEDC2, MSANTD3, ENOPH1, CKS1B, S100A3, DNAJC9, NUP37, FANCI, TESC, GRINA, RPA3, FAM133B, KCTD14, NCAPG, AARS1, ASPM, MLXIPL, CENPQ, PLK4, NPRL3, TARBP1, TEX10, EVPL, MRPS17, SLC7A5, CCNB2, MYO19, BGN, GTF2F2, ZMYND15, DPEP1, PLOD1, CKAP2, TCFL5, CFB, TRAF5, MICB, NUF2, CAD, PRC1, CCNE1, BRAT1, DSN1, TNFSF9, LY6E, TMEM145, TNFSF4, LYAR, CELSR3, ERCC6L, JAG2, LYZ, FOXC1, UBQLN4, PPP1R13L, ANGPT2, RSRC1, NTMT1, IRX3, CBX3, DNAJB1, GRAMD1A, OLFML2B, CEP41, FNDC1, CD276, SNAPC4, THBS2, SERPINE1, NOTUM, ALDH4A1, GEMIN4, GZMB, POLR1D, PLAUR, UCKL1, UBFD1, ERP27, ANOS1, PFKFB4, HROB, IL11, H2AZ1, MARCKSL1, VSNL1, DRAM1, EZH2, NOP58, EEF1AKMT3, BRIX1, REPIN1, MEST, BYSL, FANCG, RBL1, TM4SF19, SIX4, RPF2, ASGR1, HSP90AB1, GLIPR1, RFC3, BMS1, SKA3, ACBD7, SLC2A6, FAM50A, AURKB, MMP7, DTX2, CKAP5, SERPINH1, HPRT1, SLC52A2, REG1A, RPS7, DPP7, ELMO2, COL11A1, VMA21, BCAS4, RGCC, PIWIL1, CENPK, PPP1R35, PTGS2, WNT5A, MME, DPM1, IRAK3, CHEK1, C1QTNF6, FCGR2A, NME1, ZNF260, PODXL2, LAMP2, SHFL, PSPH, IL18BP, MORC2, ZNF200, NUDT14, FCER1G, DKK3, NPC1, TOP2A, TTF2, ALKAL1, HCAR3, S100A8, PERP, TTI1, KNTC1, CEP72, ALKBH2, DENND1A, MOCOS, SNRPB, ESM1, EPHB4, ASPSCR1, SYNCRIP, CHST4, NONO, NREP, XAF1, TRNP1, GLO1, DHDH, RACGAP1, DUOX2, HJURP, PPEF1, RRS1, TPX2, CPLX1, TNFRSF6B, ATP6V1F, RAD54B, SHISA2, E2F6, APLN, COL3A1, COMT, ENOX2, CSNK1E, SORD, SLC12A9, NAMPT, SPRY4, DKC1, PKP4, TRMT11, ZNF696, AUNIP, EGFL6, PLXNA1, CDR2L, PRR11, GART, CSPP1, CLEC5A, RAE1, RAD51AP1, AZGP1, OSCAR, DIO2, PTGES, CCDC59, NOL6, ZNF695, MYCN, ICA1, MX1, SLAMF8, HENMT1, NFE2L3, CLIC3, COXFA4L2, ANXA5, GLS2, TIMP1, C2, COL5A1, LSM2, BHLHE40, MSLN, CCND1, ZBTB33, SPIN4, FANCD2, SLC25A22, MCM10, CAPN12, TMEM63A, ELF5, POLR2D, PLCG1, MND1, PKM, UBE2C, ASF1B, MMP3, IFITM2, CENPP, TLCD3A, POLQ, PROX1, LARP6, CHSY3, MTBP, EPHB1, C2CD4A, SAT1, SLC16A3, GNA15, PARP1, MMP9, HSPD1, CA9, ALDOC, SMC4, JADE3, GNL3, SRPX2, FCRLB, DLX5, TRIB3, ARID3A, RTN4R, PTPN12, TMEM74B, PHLDA1, PLA2G3, PRDX4, GSTP1, E2F3, TOMM34, PMEPA1, GAD1, S100P, ENC1, CHEK2, IRAK2, C19orf53, SPDL1, PROK2, IRX2, TMEM237, ENO1, CCDC34, HAGHL, SGO1, ANKRD10, ATOX1, IER5L, PLAAT3, SNRPD2, MMP1, PFKFB3, TFDP1, GPR4, TYMP, AURKA, S100A11, HS3ST3A1, WDR75, HECW2, HM13, ADSL, IFNG, NOB1, CDCA5, SOX9, CDH11, SLCO4A1, C5orf46, ASXL1, TGS1, GPT2, ZMIZ2, SNRPB2, ZNF74, COL18A1, SLC7A11, PDGFRB, SERPINE2, STK36, SMG9, L3MBTL1, LAMA5, DNAH2, BOP1, PDCD5, TKT, DUSP14, CTLA4, MSX1, BUB3, RPP40, GINS2, SULF2, ANXA10, CCL20, CAPRIN1, CNPY2, GLMP, SDS, STK3, POC1A, CENPF, LAIR2, DIAPH3, NOP56, CDCA7, SNRPG, C6orf15, NAT9, FEN1, IL23A, CHSY1, TMEM147, ITGA2, SUGT1, SIRAL2, RHBDF1, LIN9, CCL22, RNF24, PRMT1, CDC20, DCUN1D5, PPRC1, EPYC, P3H4, DDX31, TMEM132A, SF3B3, TMEM9, EDNRA, SLC17A9, ARFGAP1, SQLE, P4HA1, LAPTM4B, RPS21, SOD2, EBNA1BP2, GGCT, RAB31, FAM241B, LMCD1, KRT7, FCN3, RCL1, IL1RN, SEMA4D, CCT6A, IGF2BP3, XPOT, PIMREG, P3H1, RUNX1, OSER1, TMSB15A, RAI1, RAD54L, CTSK, AEBP1, BAMBI, RAB5IF, SNX5, MSI2, POLE2, DTD1, EXOSC5, CEP131, KRT6B, CHRDL2, CSTF3, KLK11, VGF, C2CD4B, PLAGL2, FABP6, KRT17, PARPBP, NXT1, OLR1, FOXQ1, CTSV, RUBCNL, RPS24, IL13RA2, FSCN1, KIF26B, ADA, KDM2B, MX2, CSF3R, ARMC10, ELOVL5, HMGB2, TSPAN9, TNFRSF10B, ASPHD1, NKD1, BCL2L1, PTRH1, SLC75A1, CDCA8, CYP27B1, TMEM185B, ZIC2, NIT2, CPXM1, FIRRM, MYEOV, NOC3L, CPSF3, KLK12, RIPPLY3, IGFBP7, SIGLEC10, RPL8, FOXM1, MCM3, ANTXR1, PCNX1, PSMG1, PSMB9, AGT, NMB, ACD, THEM6, LILRB3, TTK, HAVCR2, BATF, HILPDA, CLNS1A, MLKL, GTSE1, CXCL5, UBE2T, MRGBP, FGR, CASP4, CHPF, NMD3, ARHGEF19, AIRIM, NUP155, POLB, RECQL4, GNG4, HLA-DRA, CKAP2L, AP3M2, MRPL50, AGAP3, WARS1, SLC7A1, RPL36A, PUS1, BCL2L12, KLK7, NAA10, ANLN, TRMT112, MCEMP1, SRPK1, CD44, CCNB1, NT5DC2, RANBP1, SERPINB5, EEPD1, DYNLT2B, CMTM7, YEATS2, RHBDF2, RGS16, TMPRSS3, PLEKHS1, RFC4, SPHK1, PTK7, SPOUT1, CDT1, NOD2, IKBIP, POLR2F, ENTREP3, ZSWIM4, TFB1M, MMP12, CXCL2, TFF2, KIF4A, MGME1, IFI30, TUBG1, PPIL1, SHMT2, CDC25B, CTPS1, EXO1, DARS1, PRPS1, LAMP3, IL1A, BIK, CYP2S1, CXCL9, COLGALT1, ADAM8, DNTTIP1, FBXO6, SULT2B1, GALK1, ANAPC1, INHBB, SAPCD2, ST7, DMKN, POLE3, ADNP, IFI44L, NUDT5, TOMM20, SEZ6L2, PSMC2, ETV5, STC2, RNF39, CDK2, ZDHHC8, EXOSC3, FPR1, PIEZO1, LIPG, ATIC, FAM89A, SACK1H, ITPA, CBX2, PLA2G7, LILRA5, NOPCHAP1, DNMT3B, MYL6B, TNFRSF11B, MTERF3, E2F7, TGM2, GNPDA1, RPL39, PCLAF, FADS1, TRAP1, NFXL1, TEAD4, UTP14A, MMP10, MATCAP2, TTPAL, FPR2, IL4I1, HAPLN3, YTHDF1, PRELID3A, GTPBP3, RPS15A, YARS1, CDCA2, WDR74, TGDS, MTHFD1L, DNMT1, CPSF4, ALYREF, NTM, PCSK9, MRE11, CXCR4, RRP15, ECE2, BORA, SUV39H1, LILRA3, BACC1, FOXK1, DPY19L4, PAQR4, NAP1L1, DEPP1, PRR7, SLC2A1, CYP4X1, EDAR, BMP7, ALOX5AP, COL12A1, ZMYND19, SKP2, WNT2, HSPH1, CENPW, RPL6, CXCL1, IL27RA, NR2C2AP, LPCAT1, IFI6, WDR90, STRA6, NARF, TRIP6, C1QTNF5, PRIM1, SCML1, CALU, SNTB1, CCNA2, DEPDC1B, PLAU, VCAN, IFITM3, LRRC32, DBNDD1, DTL, KIF14, PSMD14, KRT6A, SP5, RIPK2, MZT1, FBL, SERPINA1, DRC4, ALS2, GBP5, CXCL8, FBXL20, LIF, IMPDH1, CEP55, OIP5, SEC61A2, ACTL6A, CLDN1, H2AC18, ENTPD1, NOTCH3, PDPN, DDX21, ASB9, IFIT3, STK4, RUNX3, KDELR3, MAFA, KIF2C, SALL4, EPRS1, PCMTD2, MRPL36, CALCRL, THY1, ZNF792, TPD52L2, ITGAX, THOC3, LRP8, KNSTRN, SPON2, CDC16, NUP205
